Paper: PMC7080988
Source: Rummagene, which extracts columns of genes from supplementary tables. Genes are given as human symbols even where the study used another organism, and not in the table's order.

Column: fgene-11-00040.nxml--Molecule
Caption: references we used to define each component of the update rule are specified in **Table 1**  References that serve as a base for each component of the update ruleAP1CTNNBDLL4ETS1FGF2FLI1GATA2HIF1aLEF1NFκBNOTCHNRARPNRP1PDGF_ABSMAD1SMAD2SMAD6SNAI1SNAI2STAT3TGFBTGFBRTWIST1VEGFAVEGFR2WNT5bWNT7aZEB1ZEB2
Genes (22): CTNNB1, DLL4, ETS1, FGF2, FLI1, GATA2, JUN, KDR, LEF1, NRARP, NRP1, SMAD1, SMAD2, SMAD6, SNAI1, SNAI2, STAT3, TGFB1, TWIST1, VEGFA, ZEB1, ZEB2
